Paper: PMC7131892 (part 70 of 222)
Gene lists read by software from the paper's tables and supplementary files (Rummagene). Names were converted to human gene symbols, whatever the organism studied; row order is not kept.

Column: NIHMS1554664-supplement-Sup_DataSet_4.xlsx-GO_ADHD_FB-Unnamed_15
Genes (216): ABCB4, ABCD2, ABL1, ACADVL, ACVR1C, ADCYAP1R1, AGR2, ANAPC2, ANLN, AP2S1, ARC, ASH1L, ATP1A2, ATP2B4, AURKA, AXIN1, BBS4, BCL6, BMP5, BPIFB1, BRCA1, BSN, CACNB2, CAMK2B, CASR, CBX8, CD44, CD74, CD84, CDC42, CDC45, CDH1, CEMIP, CEND1, CHST10, CIRBP, CLK1, COASY, COL11A1, COL16A1, COMP, CPEB3, CPSF1, CRHR1, CTDP1, CTNNA1, CTSH, CX3CR1, CYP27B1, DAB2IP, DAG1, DAZAP1, DCN, DNAH6, DNAJC25, DNM1, EDEM1, EHD3, EIF4G3, ELMO2, EML1, EPHA4, ESR1, ETV7, FANCE, FBXO7, FETUB, FGFR1, FLT1, FOXF1, FOXJ1, FOXP1, FSTL3, FUT3, GBP1, GHRH, GNAT1, HCN1, HDAC1, HEXB, HEY2, HNRNPU, HPX, HSP90AB1, HTR2B, IFT38, IL10, IL20RB, INHBA, INPP5D, IPO5, IRF1, ITCH, KAT2B, KATNAL1, KCNC1, KCNMB3, KDM4A, KLF15, KNL1, KRT18, LAMB1, LAT2, LHFPL2, LMCD1, LRCH4, LRP6, MAPK1, MAPRE3, MAPT, MAST2, MCCC1, MON2, MTREX, MYBPC2, MYBPC3, MYO7A, NASP, NFE2L1, NFE2L2, NFYC, NGFR, NKAIN1, NOG, NOP2, NOS1, NR1D2, NR2E1, NRXN3, NTRK3, NUDT1, NUFIP1, OPN4, OPRD1, PAX6, PDE1A, PDE4D, PDE5A, PIAS2, PIK3CB, PINK1, PIWIL1, PKD1, PKD2L1, PKHD1, PLAUR, PLEKHJ1, PPARGC1A, PPP3CA, PPP6C, PRDM1, PRKAR2A, PSEN1, PTAFR, PTPN6, PTPRC, PTPRN, PTRH2, RAB35, RC3H2, RDX, RGS2, RHOA, ROBO1, ROBO2, ROCK1, RORA, RP1, RPLP2, RPS6KB1, RSF1, SASH1, SEC31B, SESN2, SH3YL1, SIRT1, SIRT2, SIRT4, SIX3, SKP1, SLC11A2, SLC17A7, SLC30A9, SLC6A9, SLC7A9, SLIT1, SMAD6, SNAI1, SNX25, SPAST, SREBF1, STAT1, STRN, STYK1, SUMO1, TAC1, TBXA2R, TCOF1, TFB1M, TLR4, TMEM161A, TULP2, TXNDC9, UBE2D3, UBE2E1, UFL1, USP10, USP19, VASH2, VRK2, VTN, WDR37, XRCC5, XYLT1, YTHDC2, ZFYVE16

Column: NIHMS1554664-supplement-Sup_DataSet_4.xlsx-GO_ADHD_FB-Unnamed_16
Genes (216): ABI2, ABL1, ACOT4, ADCY7, ADGRG6, AMBRA1, ANAPC1, ANAPC2, ANK2, ARAP2, ARHGEF5, ARID1B, ASIC1, ATP8A2, BCAS3, BCL11A, BIRC3, BLMH, BMF, BMP4, BRCA1, CAMSAP2, CASR, CATSPERG, CAV3, CD44, CD81, CDAN1, CDC20, CDC26, CDC50A, CDH13, CHMP4B, CHST3, CNN3, COL9A3, CRHR1, CRX, CTDP1, CUL3, CX3CL1, DAG1, DICER1, DLG1, DNAH7, DNM1L, DRC4, EDN1, EEF1E1, EHD3, EIF2B3, ELP1, EPHB2, ERBB3, ERCC1, EVI5, FAT1, FBXW7, FERMT2, FGFR2, FHIP1B, FMNL1, FOXP1, FUT9, GABBR2, GNA15, GNAI2, GPM6A, GRK4, GTPBP1, HES1, HEXB, HIPK2, HMGB1, HNRNPC, HOXA5, HOXB5, HPCAL4, HSP90AA1, HSPD1, HYAL4, IDI1, IFT20, IFT56, IFT88, IGFBP5, IMPDH2, IRS1, KCNA2, KDR, KNL1, LDB1, MAN2C1, MAP1B, MAPK1, MAPK3, MAPKAPK5, MCL1, MCRS1, MDK, MEF2A, MEF2C, MET, METTL1, MMP9, MTIF2, MTREX, MYDGF, MYLK, MYO15A, NAA25, NASP, NFKB1, NLGN1, NOS2, NPM2, NR1H4, NT5C1A, NTHL1, NUP133, OPRD1, P2RY1, PADI2, PAX1, PCGF1, PDE1B, PDE9A, PDGFB, PER3, PFN2, PI4K2B, PICK1, PKD1, PKIB, PLEC, PLXNA4, POLR2B, POPDC1, PRKACA, PRKAR2A, PRKCH, PRODH, PTGS2, PTPN22, PTPRC, RAP1GDS1, RARB, RASGRP2, RASSF1, RBBP5, RBM7, RCOR1, RGS2, RGS4, RHAG, RHOA, RNF31, RNF8, ROCK1, ROS1, RPA3, RPF1, RPL6, RPS16, SAR1A, SDK2, SEMA3C, SENP1, SETDB1, SEZ6, SLC9B2, SLIT1, SMAD4, SMAD6, SMARCD3, SNAI2, SNAPIN, SNRNP40, SNX10, SNX3, SORT1, SREBF1, STMN1, STUB1, SUPT16H, SYT4, TACR3, TAF1L, TAL1, TARDBP, TBC1D23, TEAD1, TEAD3, TFAP2B, THOC1, TIE1, TLR4, TNNC1, TP73, TRPV4, TSG101, TTK, TTLL1, TYRO3, U2AF1L4, UBE2D1, UBQLN1, UTP6, UTS2, VAMP3, VDR, VIM, WDPCP, WNT5A, WWC1, WWTR1

Column: NIHMS1554664-supplement-Sup_DataSet_4.xlsx-GO_ADHD_FB-Unnamed_17
Genes (213): ACAP2, ACVR1, ACVR1C, ADAMTS1, ADARB1, ADD2, ADGRF5, ADORA2B, ANAPC2, ANAPC7, ANK1, ANP32B, APP, ARAP3, ARHGEF7, ARID1B, ARID4A, ARSB, ASIC1, ATG5, BAIAP2, BAX, BBC3, BCL11A, BFAR, BHLHE41, BMP2, C7, CAB39, CAMK2B, CAMSAP1, CD44, CD81, CDC26, CDC42, CDH19, CDKN2A, CDKN2C, CECR2, CHMP2B, CHST8, CLTCL1, COL20A1, CUL3, CYP4F12, DAB2IP, DAG1, DDX54, DHX36, DNAH8, DOCK7, ECE1, EDN1, EEF2KMT, EHD1, EIF2AK1, EIF4H, ENKUR, EPCAM, EPHA4, EPS15, ERRFI1, FANCL, FBXO7, FGFR2, FOXC1, GAR1, GCAT, GHR, GIPR, GNA13, GNAI3, GNGT1, GPR88, GSTP1, HAX1, HIVEP1, HM13, HSP90AB1, HTR7, IFNG, IFT20, INPP4A, KAT2B, KCNA2, KCNJ2, KCNK2, KIF9, KLHL40, LRP2, MAFK, MANEA, MAP2K3, MAPK1, MAPKAPK5, MCOLN3, MEAK7, MECOM, MEF2C, METAP2, MMP15, MRTO4, MSH2, MTCH2, MTHFD1, MYO3A, MYO7A, MYOC, MYOM3, NAGLU, NBN, NDST1, NEDD4, NFE2L3, NOTCH1, NSFL1C, NT5C3A, NTN1, NUDCD3, NUP37, PARP1, PAX7, PDE11A, PDE1B, PDE4A, PDE7B, PEX7, PHF14, PI4K2B, PIAS2, PIAS4, PIBF1, PICK1, PKD1, PKIG, PLXNA4, PMAIP1, POFUT3, POLD2, POLD3, POLR2B, POLR2D, POP1, PRKCI, PSD, PTGS2, PTPN11, PTPN22, PTPN3, PTPRJ, RAB27B, RAC2, RAD51, RAP1A, RASGRP2, RBBP4, RGS4, RMI1, RNF2, ROPN1B, RPL35, RRM2B, SDHAF4, SEC61B, SGO1, SH3BP1, SIRT1, SIRT2, SIX1, SLBP, SLC13A2, SLC9A1, SNW1, SPAG16, SPI1, SPOCK2, SREBF1, SRF, STAG1, STON2, STRA6, STX3, SYT1, TAB1, TAF4, TARDBP, TBXA2R, TFB1M, TGFA, TGFBR3, THOC1, THOC5, THPO, TNPO3, TOX3, TRIM6, TRIT1, TSG101, TUBG2, TYR, U2AF2, UNC13D, USP10, VAMP8, VPS35, VRK2, WNT4, XPA, YTHDC1, YTHDC2, YWHAH, ZMYND11, ZNF639

Column: NIHMS1554664-supplement-Sup_DataSet_4.xlsx-GO_ADHD_FB-Unnamed_18
Genes (200): ABHD17A, ABL1, ACACB, ACTN2, ADD1, ADGRF5, ADORA1, ADORA2A, ADRA1A, ADRB2, AMIGO1, ANAPC7, ANKRD1, ARID4A, ASPM, ATG2B, ATP5IF1, B3GAT1, BBC3, BCL6, BID, BIRC5, BLK, BMP8B, CAMK2B, CAV2, CCNT2, CD4, CD46, CDC26, CDC42, CDC42EP1, CDC73, CDH1, CDK5, CDKN2D, CENPN, CHRD, CLASP1, CLTCL1, CNTN4, COL12A1, CREB1, CUL3, CUX2, CYC1, DAGLA, DDX17, DLG1, DMC1, DNAH5, DNMT3B, EDN1, EEF1AKMT3, EFNB2, EGFR, EIF4B, ELL, ELOVL2, FBXW7, FGF8, FHL2, FOXC1, FRMPD1, FUT1, FXYD6, GCN1, GHR, GIPR, GNG13, GSK3A, GSS, GSTZ1, HACD3, HDAC1, HEY2, HMGA2, HS3ST3B1, HTR5A, HYAL1, HYAL2, IFT20, IFT57, IL6R, INPP5K, IRF3, ISL1, ITGB1, IZUMO1R, KANSL1, KCND2, KCNIP2, KITLG, KNL1, LIN7B, LTA4H, MAN1A2, MAPK3, MAPK8IP1, MAPRE1, MAPRE3, MDM2, MECOM, MED1, MOCS1, MSH3, MYO7A, MYO9B, NCF1, NCKAP1L, NDST1, NECAP1, NEFH, NFATC1, NOP58, NR4A3, NRP2, NUCB1, OPN1SW, OPTN, P2RY6, PAK1, PDE4B, PDE6B, PDGFB, PEAK1, PEMT, PHF23, PIAS2, PIH1D1, PKD1, POLQ, PRDM1, PRDM9, PREPL, PTGES3, PTK6, PTPRC, PVR, RAPGEF3, RASGRF1, RASIP1, RBM22, RHOA, RIGI, RIOK2, RORA, RPA2, RPS13, RPS16, RPS6KB1, RRP9, SCRIB, SEH1L, SETD1A, SETD2, SF1, SGO1, SH3YL1, SIRT1, SLC17A8, SLC6A13, SLF1, SLIT2, SMYD2, SNAI1, SNAPIN, SNU13, SNX24, SPO11, SREBF1, SRSF5, STRA6, STUB1, TBX5, TEK, TEKT3, TEKT5, TLR4, TNC, TNKS2, TNNI3, TNNT1, TRARG1, TRIM63, TRPM2, TTN, TULP1, TUT7, TYR, USH2A, VCL, WDR12, WNT11, WNT7A, WWTR1, XCL1, YBX1, YTHDC2, YWHAH

Column: NIHMS1554664-supplement-Sup_DataSet_4.xlsx-GO_ADHD_FB-Unnamed_19
Genes (194): ADAR, ADCY4, ADCY5, ADIPOQ, AHCY, ANKRD1, ANP32E, ARCN1, ARFGEF2, ARHGAP27, ARHGAP35, ARHGEF10L, ARL6, ARSA, ATAD1, AURKA, B4GALT2, BAIAP2, BCL2, BEST2, C4BPA, CAMK2B, CAPN3, CAPZB, CCDC62, CCNK, CCSAP, CD4, CDHR2, CDK5, CDKN1C, CENPS, CEP85, CLCN6, CNGB1, COL9A1, CORO1A, CPEB3, CRISP1, CTNNA1, CUL7, CXCR4, CYP3A4, DAPK3, DCLRE1B, DCUN1D1, DDB2, DDX20, DHX58, DHX8, DKK1, DNAJA1, DNAJB11, DSE, EIF3L, EPN2, FABP3, FBXW7, FDFT1, FOXC1, FOXH1, FUT2, FYN, FZD7, GAL3ST1, GIPR, GNB5, GNG11, GSDME, GSK3A, GUCY2D, HCN1, HMMR, HTR6, HVCN1, IFT88, IGF1, IL2, ITGA2, ITGA5, ITGB1, KCNA6, KCND2, KCNMB2, KIF17, KLF2, LAMTOR5, LARS1, LHX2, LIMS2, LMX1B, LNPEP, LSM1, MAN2A1, MAPK1, MAPK14, MAPK8, MARK2, MCL1, MEF2C, MET, METTL1, METTL8, MKKS, MTA3, MXD1, MYH9, MYO15A, MYOM2, NCK2, NEK2, NHP2, NOTCH1, NOTCH3, NR2E1, NRP1, NUP133, NUP50, P2RX5, PAK4, PAPOLA, PDE2A, PDE5A, PEMT, PFN2, PIH1D1, PIK3AP1, PIK3CB, PIK3R2, PIN1, PKHD1, PLOD3, POLR2B, POSTN, POU2F3, PPP3CA, PRDM1, PRDM7, PRKAA1, PSMC6, PTAFR, PTBP3, RAB17, RAC2, RAD23B, RAE1, RAPGEF3, RBBP4, RBFOX2, REM2, RHOA, RIOK2, RNASEL, RNF222, ROCK2, RTF2, S100A1, SCN2A, SEC61A1, SEMA3C, SEZ6, SFRP1, SHISA7, SIX3, SLC23A2, SMAD6, SMARCB1, SNAPIN, SOS1, SPTBN5, SRPK1, SRSF6, STAU2, STYK1, SUPT6H, TBK1, TEK, TGFB2, TGFB3, TGFBR3, TNNT3, TRARG1, TTL, TULP1, TULP3, USH2A, USP53, UTP25, VAMP3, VPS35, WIPI1, WNT8B, XRCC5, ZPR1

Column: NIHMS1554664-supplement-Sup_DataSet_4.xlsx-GO_ADHD_FB-Unnamed_20
Genes (197): AAAS, ABHD17C, ABL1, ACVR2A, ADCY3, AKAP6, AMH, ANAPC7, ANK2, ANK3, ASH2L, ATM, ATP5IF1, ATP9A, AXIN1, BBC3, BBS4, BCL3, BMP4, C4BPB, CACNA1S, CASC3, CAV1, CD4, CDK5, CPNE3, CRMP1, CRYM, CTNNA1, CYBA, CYP2R1, DBF4B, DBH, DDX20, DDX5, DHX15, DHX29, DNM2, DRD2, DSC2, DSG2, EIF3D, ELFN1, ELP4, FES, FGFR1, FGFR2, FLCN, FLT3, FYN, GATB, GCG, GNGT1, GPR17, GREM1, GUCA1A, HACE1, HEATR1, HEYL, HOOK2, HOXA9, HSP90AA1, HSPA5, HTR4, IFT46, IGFBP5, IRAK2, IRF7, ISCU, ITGB2, ITGB5, JMJD6, KDELR3, LAMB2, LAMTOR1, LAMTOR5, LATS1, LOX, LTF, MAP2K1, MAP4, MAPK1, MAPK3, MAPK8, MBIP, MGLL, MLH3, MTA3, MTMR4, MYL3, MYL9, MYLK, NANS, NCKAP1L, NEBL, NKX2-2, NLRC5, NPRL3, NSD2, NTRK3, OSBPL8, OVOL1, P2RX7, P2RY14, PABPC1, PAK1, PARP1, PDE4DIP, PDE6A, PDE6H, PDE7A, PDGFB, PDGFD, PEPD, PEX16, PIGV, PLPP7, POFUT2, POLR3E, POU2F1, POU4F1, PPP1R1B, PPP2CB, PPP2R1A, PPP3CA, PRDM1, PRDM9, PRKAR1B, PRKCZ, PTK2, PTK7, PTPN23, RAB27A, RAB7A, RARB, RASA1, RBBP4, RELB, REST, RHEB, RNF20, ROBO1, ROPN1B, RPL7L1, RUNX2, RUVBL1, SAE1, SCARB1, SEC23A, SEC61B, SEMA6D, SERPINA5, SERPINF1, SEZ6, SF3A1, SH2B3, SH3YL1, SHANK1, SIRT2, SLC6A7, SLK, SMAD3, SMARCB1, SNAI2, SPI1, SSH1, STUB1, SUPT16H, SYBU, SYT4, TARBP1, TBL2, TCAP, TEK, TEKT4, TERF2, TFRC, TLL2, TNNI2, TPST2, TRAF5, TRIOBP, TSG101, TTK, TTLL5, UBE2D3, UNG, USH2A, UST, VEGFA, VTN, WIPI1, WNT11, WNT7A, XRCC3, YBX3, ZP2

Column: NIHMS1554664-supplement-Sup_DataSet_4.xlsx-GO_ADHD_FB-Unnamed_21
Genes (185): AACS, ABL1, ACVR1C, ADD1, AKAP6, ANXA1, AP1M1, APOB, ARHGAP35, ARHGEF7, ASPM, ATP6V0A4, ATP8A2, ATXN1, BACH1, BCL2, BDNF, BMP2, BMP3, BMP7, CACNA1D, CAV1, CCDC47, CCDC88A, CD74, CDA, CDC42, CDKN2A, CENPN, CGB2, CLK4, CMYA5, COL7A1, CTSV, CYP26A1, DCT, DDX17, DHX8, DLX5, DNAJA1, DNM2, DOCK2, DRC4, DSCAM, DSCC1, DYRK1A, EIF5, EPCAM, EPHA2, ERBB3, ERBIN, ERCC2, ERRFI1, EZR, FAH, FBXW7, FERMT2, FGFR2, FOXJ1, FUT4, FYN, FZD1, GNAT1, GNAZ, GOLGA2, GPR171, GUCA2B, HAUS8, HAX1, HES5, HEYL, HMGA2, HTT, HYAL2, IFNAR2, IGSF22, IGSF9B, IMP4, IMPDH2, INHBA, INTS13, IPO4, IQCF1, IQGAP1, KCNE2, KIF1B, KITLG, KMT5C, KSR1, LDLRAD4, LFNG, LRP2, MAP2K4, MAPK9, MAPKAPK5, MED1, MEF2C, MIMS2, MPST, MTHFD1L, MYH7B, MYO10, MYO3A, MYOM1, NANOG, NBN, NCF4, NHERF2, NLE1, NOX4, NR1H4, NUP188, NUP98, OAS3, PAX4, PCGF6, PDE1C, PDE6B, PIK3R2, PKIB, PKP4, PLXNA2, PMS2, POLN, POLR2F, PPARD, PPARGC1A, PPM1A, PPP1R12A, PPP3CB, PRDM6, PRKCE, PRKCZ, PSD, PTPN23, PTPRN2, RAB11FIP5, RAB38, RAB3IP, RAB7A, RGS11, RNF4, RPL7, RPS6KA5, RPS6KB1, SAE1, SCN3A, SEC23B, SEMA6A, SEPTIN4, SHANK2, SIDT2, SIN3A, SIRT2, SLBP, SLC30A9, SLC9A1, SORL1, SOX9, SPAG1, SPATC1, SPI1, SUMO1, TARBP1, TBX20, TEKT1, TIMM21, TMBIM6, TRAT1, TTF2, UTS2, VCL, VPS35, VRK1, WBP2, WDR35, WDR62, WFIKKN1, WNT11, WNT8A, XBP1, XPC, YIPF1, ZNF219, ZPR1

Column: NIHMS1554664-supplement-Sup_DataSet_4.xlsx-GO_ADHD_FB-Unnamed_22
Genes (181): ACOT7, ACTN2, ADAR, ADCY10, ANK3, ANO2, APOB, APPBP2, ARC, ARFGAP1, ARFGEF1, ARPC3, ASAP3, ATAD1, ATG14, ATP2C1, AURKA, B3GAT2, BMF, BMP6, BMP7, BRAP, CACNA1D, CACNB2, CASP2, CAV3, CBL, CDC25B, CENPS, CFAP46, CHD1, CHRM1, CKAP2, COL12A1, COLEC11, CPNE3, CREB1, CRLS1, CRMP1, DDX5, DLC1, DMRT3, DNM1, DRD4, E2F7, EEF1A2, ELL2, ENPEP, ERBB3, EZR, FAAP24, FBXW7, FGF9, FGFR1, FGFR2, FGFR3, FOXH1, FOXJ1, FZD7, GAP43, GATB, GLRA3, GNAT2, GPATCH1, GRHL2, GRM2, GYS1, H4C16, HAX1, HERPUD1, HES2, HEY1, HGF, HLTF, IFT43, IL4I1, INHA, INPP5D, INPP5K, JAG1, JMJD6, KDR, KLHL20, LAMTOR1, LIF, LMOD2, LRP2, LTF, MAGOHB, MAP4, MAPK8IP1, MAPKAPK3, MBIP, MED1, MEN1, MOCS2, MRGBP, MYBPC2, MYBPHL, MYH8, MYO9B, NABP2, NCALD, NCKAP1, NEDD4L, NFKB1, NUCKS1, NUDT7, OLFM3, OLFM4, OVOL2, P2RX5, P2RX7, P2RY2, PAK1, PCDHB4, PCNA, PDE4D, PDE9A, PFKM, PHF21A, PICALM, PIK3C3, PINK1, PLEKHA5, PLPP1, POFUT4, POLR2L, POLRMT, PPARGC1A, PSEN1, RAB29, RANGAP1, RANGRF, RARA, RBFOX2, RDX, RHOBTB1, RNF8, RPL7A, RYBP, S100A14, SART3, SIRT1, SIX6, SLC7A14, SLC9B2, SLK, SMARCD2, SNW1, SORBS1, SOX10, SPAG16, SPI1, SPINK5, SPRED1, SPTBN5, SYT4, TAF2, TANK, TBC1D16, TBX3, TGFBR1, THRA, TLE1, TOPAZ1, TRAPPC9, TRIM29, TRIM59, TST, TTBK2, TTPA, UBA2, UBE3A, UCN, USP33, WDR3, YWHAH, ZEB2, ZNF346, ZNF385A

Column: NIHMS1554664-supplement-Sup_DataSet_4.xlsx-GO_ADHD_FB-Unnamed_23
Genes (179): ABL1, ACVR2B, ADAMTS1, ADD1, ADM, AFAP1L2, AMBRA1, AMPH, ANK3, ARHGAP28, ARHGAP42, ARID4B, ARRB1, ARSB, ASPM, ATAD1, ATG5, ATM, BCAT2, BMPR2, BSN, CACNB2, CC2D2A, CDON, CFHR5, CHMP4B, CHRNA1, CLCA1, CLTCL1, CNOT2, CNTNAP2, COL7A1, COPE, CPLX1, CRB2, DAB2IP, DCST1, DDX20, DLG5, DMRTA2, DMTN, DNAJC3, DOP1A, DPEP3, DTX3L, EEF2K, EGFR, ELL3, EPS15, FGFR3, FLRT1, FLT1, FUS, FXR1, GPM6A, GREM1, GUCA1C, HAUS3, HRC, HSP90AA1, HSPD1, HTR1E, IFT81, IGSF22, IL10, ITGA11, ITK, KANK1, KCNC2, KCNV1, KLF2, LAMTOR1, LRP2, MAP4, MAPK3, MBD3, MCM2, MEIOC, MMP13, MNT, MYL7, NFKB1, NHERF2, NHP2, NLE1, NME6, NODAL, NOL9, NOS3, ODF2, OXR1, OXT, P2RX7, P2RY13, P4HA1, PAM, PARK7, PCDHA6, PDE4A, PDE7B, PELI1, PFN2, PKIG, PLEKHA1, PLOD3, PMEPA1, POLR2A, POLR2F, POU1F1, PPARGC1A, PPCS, PPP2R5B, PPP3CA, PRKAR2A, PRKCA, PRKCQ, PRLH, PSMC3, PTGER3, PTPN5, PTPN6, RAC2, RAE1, RB1CC1, REL, REP15, RERG, RIMS1, RNF32, RPA1, RPL26, RPL35, RSPH9, RTEL1, RUVBL1, SCD, SENP1, SERPINE2, SETDB2, SH3GL2, SIRT2, SLC11A1, SLC26A5, SLC30A9, SLC5A1, SLC9A3, SLF2, SMAD2, SMAD3, SMAD7, SMARCD3, SNW1, SOX9, SRA1, SRC, SRSF9, SSH1, SULT4A1, SUN2, TCF21, TEKT5, THOC5, TNNC1, TP53INP2, TRIOBP, TRMT11, TSG101, TUBE1, TULP3, UBE4B, UPB1, VAV3, VTN, WDR35, WIPF1, WNT11, XAB2, XPA, ZDHHC7

Column: NIHMS1554664-supplement-Sup_DataSet_4.xlsx-GO_ADHD_FB-Unnamed_24
Genes (176): ABCE1, ABL1, ADNP2, AGBL5, AKAP6, AMIGO1, AP1S1, APOB, APOBEC3H, ARF6, ARID1B, ARRB1, ASCL1, ASPM, ATP1A2, ATP2C1, ATP5IF1, BAG4, BBS9, BFAR, BIN1, BMP10, BMP4, C1QBP, CAD, CATSPER2, CAV3, CC2D2A, CCSAP, CFAP54, CHN1, CHST5, CHTF18, CLCA4, CNTN2, CNTNAP2, COL10A1, DERL2, DLG5, EDN1, EIF3J, EMILIN1, EML1, ENDOG, EPB41, EPB41L5, EPHA1, EPHA8, EPO, EPS15, ETFBKMT, EYA2, FBXO7, FOXP1, FOXP2, FYB1, GCDH, GCLM, GJA1, GLI2, GNAL, GNAS, GNGT1, GRM2, HEY2, HTR2B, HTR3A, HYAL1, ICE2, IFIH1, IMPDH2, INPP5A, ITGA2, JUN, KATNAL1, KCNQ1, KIF16B, KPNA3, LHX5, MAPK15, MAPK3, MBD3, MCOLN1, MEF2C, MOV10L1, MYL2, MYO9B, NAA11, NAB1, NAP1L5, NBR1, NCBP2, NKX3-1, NOTCH1, NPEPPS, NPRL2, NR4A3, NSA2, NSD2, NUDT5, OR10H3, PACSIN3, PAICS, PAXX, PBX3, PCDHGA2, PDE4B, PHOX2B, POLE2, POLR2C, PPP2CA, PRKCZ, PRKD2, PSEN1, PTH, PTMA, PTPRN, PTPRN2, PXN, PYHIN1, RAB20, RAB7A, RAE1, RAP1A, RBPJ, RHO, RHOA, RMDN3, RNF168, ROPN1B, RPLP0, RPS6, RPS6KA1, RPS6KA2, SCAI, SCRIB, SERPING1, SFPQ, SHANK3, SLC24A1, SLC5A4, SLC9A3, SNRPA, SORCS3, SOX6, SRSF5, SST, TBX5, TCF3, TGFB2, TGFB3, THUMPD1, TICAM2, TIMP3, TMBIM6, TMEM97, TNKS, TRIM37, TRIM71, TRMT11, TSPO, TTC21B, TULP3, U2AF2, VDR, VEGFA, VLDLR, WIPI1, WNT5A, XCL1, XPA, XRCC1, YBX1, YWHAG, ZAP70, ZBTB16

Column: NIHMS1554664-supplement-Sup_DataSet_4.xlsx-GO_ADHD_FB-Unnamed_25
Genes (171): ABL1, ACVR2B, ADA, ADCY8, AMIGO1, AP1M1, APOB, ARAP1, ATG16L1, ATM, ATP6V0B, AXIN1, BBC3, BMP2, BMP4, BMP7, BMPR1B, C8A, CACNA1D, CAPN3, CASR, CAV3, CBLB, CCNT1, CCT4, CDK5, CDS2, CELF4, CHD4, CNOT2, COL21A1, COPZ1, CORO1C, CRIM1, CSPG5, CTSH, DDX21, DHX8, DLG1, DNM1L, DNM2, DPP9, DRC1, DRD2, EED, EGLN1, EIF3E, ELP1, EPS15, ERCC4, FADD, FANCI, FAS, FAT1, FGFR3, FOXA1, FOXC1, FZR1, GNA12, GUCA1A, H4C16, HBZ, HDAC4, HIBADH, IFT22, IGFBP5, IP6K2, ISCU, ITGA4, ITGA8, ITGB2, KATNB1, KCNH2, KCTD13, KIF26A, LDLRAP1, LEF1, LRFN2, LYN, MAPK15, MAPK6, MAPRE1, MAPRE3, MAPT, MARK2, MAS1, MCM6, METTL21C, MRPL1, MTMR2, MYL12B, MYL4, NFATC3, NFE2L1, NLN, NOX4, NRL, NRP1, NRXN1, NTM, NUP93, NUP98, OR10H2, P2RX3, PDE6G, PIK3CA, PIK3R2, PIK3R3, PLAGL2, PLCB1, POU1F1, PPARGC1A, PPIE, PRKAA1, PRKCI, PRKCZ, PTPRF, QRSL1, RAG1, RELA, RHOA, ROBO1, RPGRIP1, RPS2, SAMHD1, SASH1, SCRIB, SDCCAG8, SFN, SGK1, SGSM3, SLC11A1, SLC26A3, SLC26A5, SLC9A1, SLIRP, SMAD7, SMURF1, SMYD3, SORCS3, SP1, SPRED1, SQLE, SRSF7, SST, STOML2, STON2, TBX15, TERT, TGFB2, TLR2, TLR6, TMOD3, TNPO1, TRIB3, TRIM22, TRIOBP, TRIP13, TTC21B, TUBA1B, TUBA3D, UBE2D1, UBE3A, UBE4B, UBR1, VPS54, XCL2, YWHAZ, ZDHHC5, ZEB2, ZNF423

Column: NIHMS1554664-supplement-Sup_DataSet_4.xlsx-GO_ADHD_FB-Unnamed_26
Genes (166): ABCA4, ADCY1, AGO2, AMPH, ANO9, ANXA1, AOPEP, AQP9, ARB2A, ARHGEF7, ASPA, ASS1, ATG7, ATP1A2, ATP6V1E1, ATXN1, AURKA, AXIN1, BAZ2A, BBS2, BMP8A, BMS1, C1QC, CD44, CDC42, CDH13, CDK6, CDX1, CHFR, CHMP5, CHST12, CIB1, COL2A1, COL5A1, CP, CRK, CROCC, CRTC2, CSK, CST3, DKKL1, DNAH3, DNMT3B, DYRK2, EDN2, EEF1D, EIF2B4, ELOF1, EPM2A, ERCC2, ERRFI1, ESRP2, EXOSC8, EZR, FGFR1, FGFR2, FKBP6, FN1, FOXJ1, GCKR, GDF5, GIP, GNA14, GRB10, GSK3A, GSTO1, HEXB, HIC1, HMGA2, HYAL2, IFT172, IGSF9, IPO4, IRS1, ITGA10, KALRN, KCNC2, KCNIP1, KLHL20, KMT5B, KPNB1, LEO1, LHX2, LOXL3, LRP11, LZTS3, MAPK1, MAPK15, MICALL2, MST1R, MTCL1, MYBPHL, NAV3, NCK1, NCKIPSD, NECAP1, NEUROG1, NOS1, NPHP4, NUP43, OPCML, OR5T3, PARP1, PCLO, PCSK5, PDE2A, PDGFD, PHETA1, PICK1, PKP2, PKP4, PLA2G10, PLCD4, PLCG1, POLR1A, POPDC1, PPAN-P2RY11, PRDM16, PRKACA, PRKAG3, PRKCA, PTPN2, RANBP1, RAP1GAP, RARB, RASGRP2, RBP4, RELA, ROBO2, RPL11, RPS27A, RRN3, RSL1D1, RWDD1, SACK1D, SAE1, SDC1, SEC24A, SFRP1, SIX1, SLC1A3, SLC35D1, SLF1, SNAPIN, SNRNP70, SNX5, SORBS1, SPO11, STYXL1, TAB1, TBX21, TESK2, TIPIN, TMOD3, TPCN1, TRIM32, USH1G, USP14, VAMP8, WBP11, WDFY1, WIPF3, XRCC4, XRCC5, YWHAB, ZNF365

Column: NIHMS1554664-supplement-Sup_DataSet_4.xlsx-GO_ADHD_FB-Unnamed_27
Genes (159): ABCC2, ABL1, ABLIM3, ACTL6B, AFF4, AHCY, AKT2, AMH, ARC, ARSB, ATF2, BAX, BIRC5, BLMH, BSN, C1QTNF6, CALCRL, CARM1, CATSPER4, CAV3, CCT7, CDC42, CDK5, CEACAM6, CHST3, CIC, CLIC4, CNGB1, CNTN2, CPLX1, CPNE3, CTNNA1, CTSS, DAB2, DAB2IP, DCAF1, DCLRE1C, DDB1, DDX1, DEDD2, DPH6, DSTYK, DYNC2LI1, EDN1, EEF2K, EIF3B, ENO1, ERLIN1, ERRFI1, ETF1, FANCD2, FGFR1, FKBP14, FKBP1A, FKBP6, FPR2, GNAQ, GNAT2, GNB1, HAS2, HAX1, HCN2, HDAC1, HES1, HJV, HNRNPU, HS6ST1, HSPB1, HYAL3, INHBA, INKA2, IPO11, ITGA4, JAG1, KAT2B, KATNAL1, KIF16B, KLHL12, LIF, LIMS2, LRRC4C, LYAR, MAGI2, MCUR1, MET, MKNK1, MLLT1, MMP16, MSH4, MT3, MYH9, NCKAP1, NCKAP1L, NEDD4L, NFATC1, NKX2-1, NOLC1, NOTCH1, NRCAM, NRP1, NTRK3, NUP153, NUP88, OBSL1, OR10H5, P2RY11, PARK7, PDE6G, PDE7A, PDE7B, PHB1, PIGB, PIN1, PITX3, POLR2C, POLR2I, PPARD, PROP1, PSEN1, PTPN11, PTTG1IP, RAB27A, RAC1, RASSF1, RBFOX1, RBM22, RGS1, RHOA, RIPK3, RPF2, RPL32, RPS6KA4, RPS6KA5, RTEL1, SETDB1, SFRP1, SHANK1, SIRT2, SIX4, SLC7A9, SLC9B2, SLITRK6, SMG6, SNRNP70, SNX6, SOS1, SPAG4, STAU1, STUB1, SUMO1, TEKT4, TF, TRIM63, TULP4, VEGFC, VTI1A, WDR24, WNT2, ZBTB16

Column: NIHMS1554664-supplement-Sup_DataSet_4.xlsx-GO_ADHD_FB-Unnamed_28
Genes (154): AADAT, ABL1, ACER1, ACVR1, ADAMTS1, ADD1, AGO2, AGO3, AGR2, AKAP6, ANAPC15, AP1B1, APP, ASH1L, ATF4, ATG13, ATP2B1, ATP6V0A1, BAG4, BCAR3, CACNB3, CDK5, CEMIP, CEP44, CHRAC1, CHST8, CLIP3, COL4A2, CRB1, CSGALNACT1, DDX43, DMTN, DNAAF2, DNM2, DRD3, DSCC1, DUSP4, DYRK1A, DZIP1, EIF4H, ELL, ELP3, ERLIN1, EZR, FAT2, FGF10, FN1, FOXP2, GCG, GDF1, GHR, GLUL, GNG3, GPR156, GRM7, HERPUD1, HEXB, HNRNPU, HPCAL4, HSP90AA1, HTT, ITGA8, ITGB1, KCNC2, KCTD16, KIF2A, KLK7, KMT5A, KPNB1, MADD, MAK16, MAP4K4, MECOM, MEF2C, MEGF8, METAP1, MMP19, MMS19, MOV10L1, MTHFD1, MYLK, MYO1B, NFE2L2, NRP1, NSFL1C, NTN1, NUCKS1, NUP210, OSBPL5, P2RX6, P2RX7, PALM, PDE3A, PDGFD, PITX1, PLCG1, PRDM1, PRKCSH, PTPRC, PVR, PYGO2, RAB14, RABL2B, RASSF2, RBM22, RDX, REST, REXO2, RFX3, RGS2, ROBO2, RP1, RPL37, RPS6KA4, RRM2B, SCRIB, SERINC3, SERPINE1, SETX, SF3B2, SGIP1, SH3BP5, SHANK1, SHANK2, SIX6, SLC1A3, SLC6A4, SMAD7, SMYD2, SNX10, SOSTDC1, SPA17, SPRED2, SRC, STRA6, SULT6B1, SUMO1, TAB1, TIPE3, TMEM33, TNNC2, TRIM22, TRIOBP, TSR1, TUT7, UBC, UBE2E1, VAV3, VPS28, VRK3, VTN, WDR19, XPC, ZP3

Column: NIHMS1554664-supplement-Sup_DataSet_4.xlsx-GO_ADHD_FB-Unnamed_29
Genes (151): ABI2, ADCY5, AFTPH, AGTPBP1, ANKRD54, ARHGEF7, ASCL1, ATP1B1, BBS4, BMP7, C1QB, C1QBP, CAMKMT, CBLC, CCND1, CD200, CDC14B, CDC20, CDC73, CDHR2, CORO1A, CPLX1, CSNK1G2, CXADR, CYBRD1, DAO, DCAF13, DCANP1, DCLRE1C, DDX1, DGCR8, DHX32, DISC1, DKK1, DNAJC5, DUSP10, EIF3A, ELP4, ERAP1, ERBB4, ETV2, FBH1, FBXO7, FBXW7, FERMT2, FGB, FGF21, FGF22, FN1, FOXA1, FOXP1, GABRA1, GBA1, GBP1, GDF15, GNGT2, GOLGA2, GOSR2, HDAC1, HERPUD1, HOOK2, HOXC4, HS3ST3B1, INHA, INHBA, ITGA2, KCNA1, KCNC2, KCNK2, KCNMB2, KDM5B, KLF15, LARS1, LIN28A, LRAT, MAP1A, MAP2K1, MAPK14, MBD3, MCUR1, MDK, METTL2A, MLH1, MT3, MTCL1, MYLK, MYO5C, NABP2, NDRG1, NDST4, NFKB1, NFX1, NLK, NPRL3, NRG1, NSFL1C, NUDT16L1, NUP98, OR11H4, P2RX7, P2RY6, PAK1, PCGF5, PCLO, PDE4C, PIK3CB, PIK3R2, PINK1, PKM, POLR2I, PRKD1, PRMT5, PRRX1, RAB21, RASAL1, RGS4, RHOA, RIMS1, RORA, RPL10A, RPLP0, RPS6KA2, SERGEF, SERPINH1, SFN, SFRP1, SHANK2, SIRT2, SLC4A7, SLC8A3, SMARCD3, SPRED2, SRC, SRCAP, SRRM1, SUMO1, TAL1, TBX20, TEC, TEKT1, TNNI1, TP73, TRIP11, TTLL4, UBXN10, USP18, VAV3, WBP11, WDR33, WRN, YBX3

Column: NIHMS1554664-supplement-Sup_DataSet_4.xlsx-GO_ADHD_FB-Unnamed_30
Genes (148): ABCC2, ABLIM3, AHI1, ALDH5A1, AP4E1, APEX1, APOA1, APTX, ARG2, ARHGEF10, ARIH2, ATP23, AURKA, AVP, BCL2, BMP2, C1QA, CASP8, CASR, CAV1, CBX8, CD46, CDHR5, CFAP46, CGNL1, CHGA, CHST4, CKAP5, CLASP1, CLK2, COPA, CORO2A, CPEB3, CX3CR1, CYBA, DDX5, DLX1, DNAJA1, DNMT3B, DRC4, DUSP19, ECT2, EEF2KMT, EIF6, ELP2, EME1, EPHA10, ERAP2, EREG, FGF10, FGF4, FGF9, FKBP8, FOXF1, FOXH1, GATA6, GNG8, GRM7, GSK3A, GTF2H1, HDAC4, HNRNPC, HNRNPK, HOXC11, HTR3A, HYAL3, IFT122, ILF3, IRF7, KCNAB2, KCNG2, KCNJ2, KCNK18, KIF2A, KIF3B, KLC3, LETMD1, MAEA, MAP1A, MAPKAPK3, MAVS, MEF2C, MICALL2, MMP13, MMP16, MRPL1, MTHFS, MYO3B, NAA15, NFATC4, NMD3, NOA1, NOP14, NR2E1, NR4A3, NRP2, NSD1, NTNG1, NUFIP1, OPRK1, OR10H4, PARP11, PCGF3, PDE4B, PEX16, PIK3R1, PIK3R2, POLD2, PPARGC1A, RAC1, RAD54L, RASAL1, RNF8, ROCK1, SALL4, SCARB1, SCFD1, SDCBP, SETD7, SFPQ, SFRP2, SFTPD, SKIL, SLC12A1, SLC26A3, SLC6A4, SLF1, SNX5, SPAG6, SPIB, SREBF1, STUB1, SYNCRIP, TAOK2, TCF21, TERT, TFAP2C, TIFAB, TMEM33, TOR1AIP1, TRIM58, TUT7, UBQLN1, USP19, WASHC2A, WDR33, YBX3, ZP3

Column: NIHMS1554664-supplement-Sup_DataSet_4.xlsx-GO_ADHD_FB-Unnamed_31
Genes (142): ADRA1A, AGR2, AGXT2, AMBRA1, ANK3, ATG5, ATP6V1H, AXIN1, BCL11A, BDNF, BMP10, BMP4, BMP7, BMPR2, CADPS2, CASP8, CCDC40, CDC42, CDH20, CDKAL1, CFAP20, CHMP4B, CLIP2, CLTA, CREB1, CRY2, CTR9, DDHD2, DDX18, DHX30, DHX38, DLG1, DLX3, DLX5, DNMT3L, DNTT, DOP1A, EDEM1, EIF4G2, EMILIN1, EYA1, EZR, F2, FANCC, FERMT2, FGFR1, FKBP1A, FKBP6, FKTN, FLT3LG, FLVCR1, FZD10, GAP43, GEMIN2, GLI2, GNAI2, GNG4, GPSM2, GSK3A, GTF2H3, HACD3, HDAC4, HERPUD1, HOOK2, HTR1A, IDUA, IFT80, ISG20, JSRP1, KIF14, MAPK1, MAPKAPK5, MAPT, MEF2C, MET, METAP1D, METTL2A, MGRN1, MYH8, MYO1G, MYO7A, NCOA1, NFIB, NR1D2, NRP2, NSD3, NUDT1, NUP107, NUP50, OXT, PACSIN3, PAN2, PCLO, PDE2A, PDE4DIP, PDZK1, PIK3R4, PLCB1, PPP3CA, PRKACA, PTPN1, RAB10, RALB, RB1, RCOR1, RDH10, RMDN1, ROPN1B, RPH3A, RSPH9, RTF1, S100A11, SATB2, SC5D, SETD5, SHH, SLC32A1, SLC4A7, SLC6A4, SLC6A9, SMAD6, SMC4, SPARC, SRC, STAU1, STC1, SWSAP1, TAF10, TDRD1, THY1, TMBIM6, TNFRSF21, TNP1, TNS3, TP53, TTC21A, TTLL7, VGF, WFS1, YWHAZ, ZMYND8, ZPR1

Column: NIHMS1554664-supplement-Sup_DataSet_4.xlsx-GO_ADHD_FB-Unnamed_32
Genes (141): ABL2, ACTR2, AMBP, ANK2, ARL3, ARTN, ASB1, ASIC3, ASNSD1, ATG13, ATP2B4, BCL10, BEST2, BTBD9, CADM4, CAV3, CD151, CDHR2, CEMIP, CITED2, CLDND1, CNOT7, COL2A1, COL5A1, CP, CSNK1D, DAAM2, DAB2, DAG1, DDX18, DHX32, DNAH2, DNM1, ECT2, EED, EEF1AKMT1, EEF2, EEF2K, EMILIN1, ESR1, FAAP20, FAM110C, FAM3D, FH, FRG1, GNAO1, GRB10, GTF2H3, HCN2, HEY1, HGD, HIP1, HOXA1, HOXB5, HSP90AB1, HTR1F, HYAL4, IFIT1, IFT140, IRAG2, JAG1, KANSL1, KATNAL1, KIF16B, LIG4, LIMK1, LPAR1, LRRK1, LTBP3, LVRN, MARCHF5, MARK2, MATN1, MBIP, METRN, MTIF2, MVK, MYBPH, NCAN, NDE1, NECAB2, NFASC, NKX2-1, NKX3-1, NUDT4, NUP155, NUP188, OAS3, OPRK1, OPTN, PARD3B, PDE7A, PFN2, PIK3C3, PIK3CB, PIN1, PMAIP1, POLR2D, PRKACA, PRPF19, PTK2B, PTK7, RAB10, RAB27A, RAP1A, RB1, RC3H1, REXO2, RGS19, RNASEL, RNF8, RPL27, S100A8, SETDB1, SFRP4, SH3GL2, SH3GLB1, SHH, SIN3A, SIRT1, SRC, SRP19, TAF4, TBX15, TCF3, TEK, TGFB3, TMEM161A, TRPM7, TUT7, TWIST1, UBQLN1, VTI1B, WAC, WNT11, XRN2, XYLT1, YWHAB, YWHAH, ZBTB17, ZP3

Column: NIHMS1554664-supplement-Sup_DataSet_4.xlsx-GO_ADHD_FB-Unnamed_33
Genes (138): ABL1, AGO2, ALPK1, ALPL, APBB1IP, APOC2, AQP8, ARFRP1, ARIH2, ASPM, BAX, BBS4, BMP4, CAV3, CCNK, CD55, CDC20, CDC45, CDC5L, CDC73, CDH23, CEP126, CFAP20, CHRNB1, CLASP1, CNGB1, CNMD, COPB1, CX3CR1, CXXC1, CYBA, CYP27B1, DLG1, DNAH14, DNLZ, EIF2B1, ENG, EPB42, ERCC4, EYA1, EYA2, FSHB, GAB1, GLI3, GLS, GNA15, GNAO1, GNG12, HNRNPC, HPS4, HS3ST3A1, HS6ST1, HSP90AB1, HTR1D, IFT70B, IGF2BP3, IKZF5, IL19, IMP3, INHBE, ITGA2, KATNA1, KIF14, KPNA1, LAMTOR4, LATS1, LIN28A, LIPT1, LRP2, LSM14A, LUM, MAP2K1, MAPT, MAST2, METTL8, MLH1, MRPL44, MYH11, MYO10, MYO15A, NAGLU, NCALD, NCBP2, NCF1, NCK1, NEDD4L, NFYB, NKD2, NOG, NVL, OGG1, P2RX5, P2RX6, PACRG, PANX1, PDE5A, PEBP1, PIK3CA, PIK3R1, PPID, PPP2R3C, PREX1, PRKAG2, PTBP2, PTGS2, RANBP2, RAPGEF1, RBPJ, RNF168, RNGTT, RNPEP, RPGRIP1L, RPS13, RTN4, SAMSN1, SCAMP1, SCRIB, SERP1, SKIC8, SLC66A1, SLIRP, SMAD7, SNAPIN, STYX, SYNJ2, SYT17, TADA3, TBC1D32, TBX2, TBX21, TGFBR1, TRMT2A, TTBK1, TYRO3, URB2, WNT5A, XRN2, YWHAG

Column: NIHMS1554664-supplement-Sup_DataSet_4.xlsx-GO_ADHD_FB-Unnamed_34
Genes (133): ACTN2, APTX, AQP9, ASH2L, ATF4, ATXN1, BAX, BCL2, BTAF1, CBX5, CDC42, CEP95, CFAP20, CFAP54, CHRM4, CHST12, CHST9, CKAP4, COL4A2, COL6A1, COPS5, CORO1C, CR1, CREM, CRTAM, CTNS, CUL1, DDN, DHX32, DMTN, DNM1L, DPP7, EEA1, EIF3A, ELL2, ENO1, EQTN, EXO5, FBXW7, FGF20, FGFR2, GAS6, GATA3, GLI2, GNAI3, GNAS, GNG5, HAX1, HEXB, HNRNPH3, HOMER2, IFT70A, IGFBP2, INHBA, ITGA8, ITGB2, JAK2, KAT5, KCNE1, KCNK2, KIF14, KIF21B, KYNU, L3MBTL3, LPAR2, LYN, MAPKAP1, MCL1, MEGF8, MTMR3, MTRF1L, MYBPC3, MYO3A, NAF1, NCKAP1L, NFKB2, NHEJ1, NKD1, NOP10, NOTCH1, NPRL3, NUAK1, NUP98, OTP, PAK1, PDGFRA, PEF1, PFN1, PIK3R1, POC1A, POLE4, PPP1CA, PPP6R3, PRDM16, PRKAR2A, PUS7, RASA1, RNF8, RPL35, RPS6KB1, RREB1, S100A1, S1PR1, SDC1, SETD9, SF3A2, SHISA7, SIRT1, SLC17A7, SLC8A3, SLC9A1, SMAD4, SMARCB1, SOX9, SSTR1, STAG1, STRA6, SUMO1, TBC1D5, TCAP, TGFB2, TGFBR1, TRPC3, TSPO, TUBE1, U2AF1, UBA3, VDR, WNT7B, ZC3H8, ZDHHC3, ZDHHC8, ZNF366

Column: NIHMS1554664-supplement-Sup_DataSet_4.xlsx-GO_ADHD_FB-Unnamed_35
Genes (129): ABL1, ABLIM3, ACTN4, ADAMTSL2, ADGRB1, ALKBH5, AMHR2, AP3D1, APEX1, APLP1, APOH, ARC, ATG5, ATRIP, AURKA, BMPR1A, BTBD9, CACYBP, CBL, CCDC102A, CCDC181, CCZ1B, CFI, CHD7, CHMP4B, CHRM2, CHTOP, CIB1, CISD2, CLN5, COL6A2, CRTC1, CRYBA1, DDX17, DDX60, DENND1A, DERL1, DLX1, DNM1L, DPP4, EAF2, ECT2, EFR3B, EGFR, EML2, ENG, ENY2, FAP, FAT1, FGF10, GLE1, GNG7, GTSE1, HBS1L, HIVEP1, HMGA2, HNRNPM, HOXA1, HS3ST6, HS6ST1, IFNG, IFT54, ITGA7, ITGA8, JAK2, JUP, KDR, KLHDC3, KMO, LEFTY2, LZTFL1, MAP2K7, MAPK1, MAPK8IP3, MCUR1, MLLT10, MS4A2, NAA20, NAB2, NAPRT, NCK2, NECTIN1, NEUROD4, NFATC1, NKX6-2, NOTCH3, NRIP1, NUP43, OVOL2, PAEP, PAK1, PCSK5, PDE10A, PICK1, POLR3GL, PPP3CA, PRDM12, PRKACA, RAB3A, RASD2, RPH3A, RPL8, RPS6, S100A8, SALL1, SHC3, SIRT1, SLC2A9, SLC5A5, SLX4, SOX11, SRSF9, SUMO1, SYNM, SYVN1, TACR2, TBL3, TDRD1, TG, TMED7, TMEM230, TNFAIP1, TRAT1, TRPV4, TWIST1, WDR82, WNT6, ZFAT, ZFYVE28

Column: NIHMS1554664-supplement-Sup_DataSet_4.xlsx-GO_ADHD_FB-Unnamed_36
Genes (127): ABL1, ALDH1A2, ANO2, AP1S1, ARPC3, ATG13, ATP2B4, ATXN1L, BAIAP2, BMP5, BMPR1A, C1QL2, CASQ2, CAV3, CBY1, CDK5RAP3, CFHR1, CIZ1, CORO1A, CPEB4, DAB2, DLD, DLG1, DNAH11, DUSP15, EPS15, ERBIN, FAP, FCGR1A, FER, FGF8, FOXO6, GART, GATAD2A, GDF7, GLI2, GNA11, GNAI2, GNB1, GNG2, GSK3A, HEG1, HMG20A, HMGCL, HOXA3, HVCN1, IFT122, KANK1, KCTD16, KIF14, LAMA5, LAMC1, LETMD1, LRP6, MACROH2A2, MAP1LC3A, MBD2, MCM5, MICALL1, MKNK1, MMP17, MMS22L, MNT, MSL2, MTMR2, MTTP, MYO1G, MYOCD, MZF1, NACC2, NDST3, NOTCH1, NR5A1, NRP1, NUDT16, NUP43, OR5T2, OXT, PCDHB2, PDE8B, PDGFB, PEX19, PHACTR1, PIK3CG, PIP4K2A, PNPT1, POLR1B, POLRMT, PRDM9, PRKAA1, PRKACA, PRKCD, PRKD1, PRMT5, PTK2B, RANBP2, RASD2, RBM24, RFWD3, RHOJ, RPL29, SEC31A, SETD1A, SF3A1, SGO1, SHOX2, SLC1A2, SLF2, SMAD4, SNAI1, SRC, SRI, SSR1, SULF1, TARBP2, TIMM13, TP73, TRIB3, TRIM59, TRPC7, TSFM, U2AF1L4, UBASH3B, VAV3, WNT1, WNT8B, XRCC6

Column: NIHMS1554664-supplement-Sup_DataSet_4.xlsx-GO_ADHD_FB-Unnamed_37
Genes (123): ABTB1, ADNP, AFAP1L2, ALG2, ANKRD54, AP1B1, APP, ARG1, ARRB1, ARSB, BMP3, CAV2, CAV3, CDH9, CDHR1, CDK5, CEACAM6, CECR2, CENPX, CIC, CLK4, CLN5, CLTC, CREBL2, CRISP1, CSNK2A2, DAZL, DHODH, DICER1, DLG1, DNAJB9, DPP3, DRD3, DRD4, DUSP3, ELL3, ELOC, EML2, ENY2, FBXL15, FBXO4, FGD3, FGF10, FGF8, GATA6, GLCE, GNA15, GNAT3, GOPC, HBEGF, HERPUD1, HLCS, HMGB1, HMGCS1, HOXA5, HSP90AA1, INSIG2, IZUMO1, LAMA5, LRAT, MAGOH, MAPK3, MAU2, MOCS2, MOK, MYO7A, N4BP2L2, NCK1, NCOA6, NCS1, NDE1, NFATC4, NKX2-1, NSD1, OR10J5, P2RX6, PARP1, PAX2, PAX4, PCID2, PCLO, PDGFB, PEX19, PIGS, PINK1, PNPLA3, POLN, POLR2F, POSTN, PTPN23, RAC1, RANBP1, REM1, RPL11, RUVBL1, SAE1, SAMSN1, SEC24B, SERPINH1, SFN, SHANK3, SMAD7, SMARCB1, SNRPD3, SPINK1, SRF, SST, STAC3, TGFBR1, THBS3, TNS1, TOR1AIP2, TTC21A, TUBA1B, TUBA3D, TULP1, TXNDC9, TYRP1, VAV2, VCPKMT, VPS36, VRK1, ZSWIM7
